Paper: PMC3855476
Gene lists read by software from the paper's tables and supplementary files (Rummagene). Names were converted to human gene symbols, whatever the organism studied; row order is not kept.

Column: 125_2013_Article_3070.nxml--Molecules
Caption: network. Other highly ranking categories include molecular transport and amino acid metabolism. IPA identified **2**  Top five molecular and cellular functions associated with proteins upregulated in diabetic retinaABCA4, RGS9BPABCA4CDH2ROM1ABCA4, ROM1SLC38A3LMNB1
Genes (5): ABCA4, CDH2, LMNB1, ROM1, SLC38A3
